Paper: PMC5952037
Source: Rummagene, which extracts columns of genes from supplementary tables. Genes are given as human symbols even where the study used another organism, and not in the table's order.

Column: Data_Sheet_1.XLSX-Sheet1-Unnamed_3
Caption: Supplementary Data Sheet **S1**  A list of the top and bottom loading genes  Click here for additional data file
Genes (60): ABCA12 ACKR5 ACTN2 ADRA1B AGR2 ATOH8 CA4 CA8 CALML3 CCL19 CD5 CKMT2 COL22A1 CRTAM CWH43 CXCR5 DSP EEF1A2 ELF5 ESRP2 FGFBP1 FSHR IL21R INPPL1 KCNC1 KLHL31 KLHL33 KRT18 KRT5 LRRC30 MARCO MPZ MSMB MYBPC3 MYL1 MYL2 MYOT NEFH NELL2 NKX2-5 NR5A1 PKP3 PROKR2 PTGDS PTPRQ SLC5A9 SYCP1 TCF21 TGM4 TLX1 TMEM182 TMEM47 TNNC2 TNNI1 TNNI2 TRDN TRPC4 UTS2B VILL WFDC2
